Gene lists read by software from the paper's tables and supplementary files (Rummagene). Names were converted to human gene symbols, whatever the organism studied; row order is not kept.

Genes (341): ABCA1, ABCC11, ACTA1, ACTA2, ACTBL2, ADAMTS8, ADAT3, AIFM3, ALDH8A1, ALLC, AMH, AMN, AMZ1, ANGPTL4, ANKRD1, ANPEP, APOBEC3D, ARC, ARHGAP30, ARL14, ATCAY, ATP8A2, AURKC, AVIL, B3GALT6, B3GNT7, BAIAP2L2, BCL2L15, BIRC3, BMP2, BRINP2, BTBD19, BTK, C11orf96, C2CD4A, CACNA1A, CACNA1F, CARD14, CASS4, CATSPERD, CBARP, CCDC116, CCDC154, CCDC17, CD101, CD44, CDH10, CDH18, CDH4, CDHR5, CDK5R2, CEACAM19, CFP, CGA, CHADL, CLDN9, CLN3, CLUL1, CNBD2, CNN1, COL20A1, CPNE5, CREB5, CRYAB, CTRB2, CXCL8, CXCR6, CYP2W1, CYP4F2, CYP4F3, DDX39B, DEPP1, DES, DNAAF1, DNAH17, DNALI1, DRD4, DUSP4, DUSP5, DUSP6, DYNLT2B, EBF4, ECM1, EDA2R, EGFL6, EGR3, EGR4, ELAVL3, ELMO3, ELSPBP1, ERMAP, ERN2, ETS1, ETV4, EVPL, F2, FDXR, FER1L5, FERMT3, FGF19, FGF22, FJX1, FLACC1, FNDC11, FNDC7, FOS, FOSB, FOXQ1, FRMD1, FRZB, FTCDNL1, FUT6, GADD45A, GADD45B, GADD45G, GAL3ST1, GARIN1A, GBX1, GDF15, GEM, GLIS3, GMFG, GNG3, GPR135, GPR146, GPR173, GPR3, GPR50, GPRC5A, GRHL3, GTF2H4, GYS2, GZMM, H1-4, HIC1, HLA-DQA1, HMOX1, HOXA2, HPGD, HSPA1A, HSPA6, HSPB8, IFITM10, IGFN1, IL2RB, IL6R, INHBA, INPP5D, INSM1, IQCN, IRF5, IRS2, ITGA10, ITGAL, ITGAM, ITIH5, JAKMIP3, JSRP1, JUNB, KCNA1, KCNG2, KCNMA1, KIAA0825, KIF12, KLF15, KLF4, KLHL35, KLK14, KRT17, KRT75, KRTAP19-5, KRTAP21-2, KRTAP5-1, LCK, LCNL1, LCT, LDHAL6B, LIF, LRP1B, LRRC10B, LTA, LURAP1L, LVRN, LY6K, LYNX1, LZTS3, MAFA, MAFB, MAFF, MAOB, MAP1LC3B2, MLC1, MMP10, MMP12, MOBP, MPP4, MRC1, MROH8, MSANTD1, MSH4, MSS51, MTTP, MUC19, MUC6, MYC, MYH11, MYH3, MYH7B, MYLK2, MYO18A, NAALADL1, NANOS1, NECTIN4, NIBAN3, NLRC4, NOTCH4, ODF4, OLIG2, ONECUT3, OR2B6, OSGIN1, OVGP1, P2RX2, P2RY11, PDE6G, PEAK3, PECAM1, PHF24, PIWIL4, PKD1L1, PLA2G4C, PLEKHS1, PLPP2, PLXNB3, PNLDC1, POLR2F, POU2F2, PROB1, PRR35, PSG4, PTAFR, PTCHD1, PTGS2, PTPRE, PTPRR, PTPRZ1, PTX3, PXDNL, QRFP, RASL10A, RELB, RFX6, RIPOR2, RIPOR3, RNF103-CHMP3, ROS1, RRH, RUNX1, S100P, SACK1G, SACK1H, SCARA5, SCG2, SCG5, SCN11A, SCRT1, SCT, SCUBE1, SCUBE2, SGCG, SH2D3C, SHC2, SLC16A3, SLC17A8, SLC17A9, SLC22A1, SLC23A1, SLC25A34, SLC25A41, SLC35D2, SLC5A11, SLC5A3, SLC6A12, SLC6A13, SLCO5A1, SLITRK2, SORCS2, SPATA32, SPDYE5, SPOCK3, SPRY4, SRPX2, STAB1, STMN4, STRA6, SUMO4, SUSD2, SYNE4, TAC1, TAF7L, TAGLN3, TCEAL7, TCERG1L, TCIM, TECTA, TENM2, TEX29, TF, THBD, THBS2, THBS4, TIGD5, TMEM100, TMEM119, TMEM121B, TMEM151A, TMEM204, TMEM236, TMEM81, TNC, TNFAIP3, TNFRSF1B, TNFRSF9, TNFSF13B, TP53INP1, TREX2, TRIB1, TRIM72, TRPA1, TRPM5, TTC24, TXNIP, UCN2, UNC13D, VGF, VSX2, VXN, WDR97, XKR7, YPEL4, ZNF354C
Column: media-2.csv--Unnamed_0
Caption: in HEK293T cells, 202 genes were significantly upregulated upon TMEM119 overexpression (Fig. S8a and **Supplementary File 1**)

Genes (1728): AAK1, AASDHPPT, ABCC2, ABCE1, ABHD13, ABL2, ABLIM1, ABRAXAS2, ACAP2, ACBD3, ACIN1, ACTB, ACTG1, ACTN1, ADAM17, ADIPOR2, ADNP2, ADPRM, AEN, AFF4, AFG3L2, AFTPH, AGGF1, AGO2, AGO3, AGR2, AHCTF1, AHR, AIMP1, AIRIM, AK6, AKAP10, AKAP11, AKAP12, AKAP13, AKAP8L, AKAP9, AKIRIN1, AKR1B1, AKR1B10, AKR1B15, AKR1C1, AKR1C2, AKR1C3, ALDH1A1, ALDH3B1, ALG2, ALG5, ALKBH1, ALS2, AMMECR1, ANKIB1, ANKRD1, ANKRD12, ANKRD17, ANKRD40, ANKRD49, ANP32B, ANXA1, ANXA2, ANXA4, ANXA5, AP1G1, APC, APOOL, APPBP2, APTX, AQR, ARCN1, AREG, ARFGAP2, ARFGAP3, ARFGEF2, ARFIP1, ARHGAP12, ARHGAP21, ARHGAP5, ARID2, ARID4A, ARID4B, ARID5B, ARIH1, ARL13B, ARL14EP, ARL2BP, ARL4A, ARL5B, ARL8B, ARMC1, ARMCX5, ARPC5L, ARRDC3, ARRDC4, ASAH1, ASB7, ASCC3, ASH1L, ASNSD1, ASXL2, ATAD1, ATAD2B, ATF1, ATF2, ATF3, ATF6, ATF7IP, ATG101, ATG12, ATG14, ATG4A, ATG5, ATL2, ATMIN, ATOSA, ATP13A3, ATP2B1, ATP6V1C1, ATP6V1G1, ATR, ATRX, ATXN1L, ATXN7L3B, AVL9, AXL, B3GNT2, B3GNT5, BAAT, BACH1, BAG2, BAG4, BAG5, BASP1, BAZ1A, BAZ1B, BAZ2B, BBX, BCAP29, BCL10, BCLAF1, BDP1, BECN1, BIRC3, BIRC5, BIRC6, BLTP3B, BLZF1, BMAL1, BMAL2, BMP2K, BNIP2, BOD1, BOD1L1, BRAF, BRAP, BRD1, BRD2, BRD4, BRD8, BRF2, BROX, BTAF1, BTBD10, BTBD7, BTF3L4, BTG1, BTG3, C11orf58, C17orf58, C1D, C1GALT1, C1R, C1S, C1orf174, C1orf52, C2orf42, C2orf69, C3, C3orf38, C3orf52, C6orf141, C8orf33, C9orf72, C9orf85, CACUL1, CALU, CAMK2N1, CAMLG, CAMSAP2, CANX, CASP7, CAVIN1, CBL, CBLL1, CCAR1, CCDC112, CCDC117, CCDC137, CCDC174, CCDC186, CCDC25, CCDC43, CCDC47, CCDC50, CCDC59, CCDC66, CCDC82, CCDC93, CCL2, CCN1, CCNH, CCNJ, CCNL1, CCNT1, CCNT2, CCT2, CCT8, CD24, CD81, CDC25B, CDC27, CDC37L1, CDC5L, CDC73, CDK6, CDK7, CDKL5, CDKN2AIP, CDV3, CEBPB, CEBPG, CEBPZ, CELF1, CENPF, CEP164, CEP20, CEP290, CEP295, CEP350, CEP85L, CEP95, CERT1, CFAP20, CFLAR, CGAS, CGRRF1, CHAMP1, CHD1, CHD2, CHD7, CHD8, CHD9, CHFR, CHIC2, CHMP2B, CHMP4C, CHMP5, CHP1, CHRAC1, CHUK, CIAPIN1, CIRBP, CIRSR, CITED2, CKAP2, CKS2, CLDN1, CLDN12, CLDN2, CLINT1, CLIP1, CLK1, CLK4, CLPX, CNEP1R1, CNN3, CNOT4, CNST, CNTN1, COA6, COA7, COG3, COIL, COL4A6, COL7A1, COPS2, COQ10B, COTL1, COX10, COX19, COXFA4L3, CPEB4, CRCP, CREB1, CREB3, CREB3L2, CREBBP, CRELD2, CREM, CRIP1, CRK, CRLS1, CRNKL1, CRY1, CSGALNACT2, CSNK1A1, CSNK1G1, CSNK2A1, CSNK2A3, CSPP1, CSRNP1, CSTF1, CSTF3, CTDSPL2, CTNNAL1, CTR9, CUL1, CWC15, CWC22, CWC25, CXCL1, CXCL2, CXCL3, CXCL5, CXCL8, CYB5A, CYB5B, CYB5R4, CYCS, CYLD, CYSTM1, CYTH1, DBF4, DCAF10, DCAF12, DCAF5, DCBLD2, DCP1A, DCP2, DCTN5, DCUN1D1, DCUN1D3, DDI2, DDIT3, DDX1, DDX10, DDX18, DDX19A, DDX20, DDX21, DDX24, DDX27, DDX3X, DDX3Y, DDX42, DDX46, DDX50, DDX52, DDX55, DDX6, DENND5A, DERL2, DFFA, DGKE, DGUOK, DHX29, DHX33, DHX36, DHX57, DHX8, DHX9, DIABLO, DICER1, DIMT1, DIO2, DIS3, DKC1, DKK1, DMTF1, DMXL1, DNAH14, DNAJA2, DNAJB11, DNAJB9, DNAJC1, DNAJC12, DNAJC2, DNAJC24, DNAJC25, DNAJC27, DNAJC3, DNTTIP2, DOCK10, DORIP1, DPM1, DR1, DRAP1, DSE, DST, DSTYK, DTWD1, DTX2, DUSP1, DUSP10, DUSP11, DUSP12, DUSP16, DYNC1LI2, E2F3, E2F6, EAPP, ECD, EDC3, EDN1, EEA1, EEF1A1, EFHD2, EFL1, EIF1AD, EIF2AK3, EIF2S1, EIF3A, EIF3B, EIF3D, EIF3M, EIF4A2, EIF5, ELF1, ELF2, ELK4, ELL2, ELOA, ELP3, ENAH, ENO3, EPC1, EPG5, EPHB2, EPHX1, EPM2AIP1, ERCC4, ERCC6L2, EREG, ERLEC1, ESCO1, ESF1, ETAA1, ETF1, ETS1, ETS2, ETV3, EVI5, EXOC5, EXOC8, FADS1, FADS2, FAF2, FAHD1, FAM133B, FAM135A, FAM13A, FAM13B, FAM204A, FAM216A, FAM24B, FAM3C, FAM53C, FAN1, FASTKD1, FASTKD5, FBL, FBXL3, FBXO11, FBXO28, FBXO30, FBXO38, FBXO45, FBXW11, FBXW7, FDXR, FEM1A, FEM1B, FEM1C, FER, FERMT2, FGFR1OP2, FGL1, FICD, FIP1L1, FKBP14, FKBP4, FLCN, FLNA, FN1, FNBP4, FNDC3A, FNDC3B, FNIP1, FNIP2, FNTA, FOSL2, FOXJ3, FOXN2, FOXP1, FRMD6, FRS2, FRYL, FSAF1, FUBP3, FUS, FXR2, FXYD2, FYTTD1, G2E3, GABPB1, GADD45A, GALNT7, GAN, GAPVD1, GAS2L3, GATAD2B, GBF1, GCC2, GCFC2, GEM, GFPT1, GGA3, GGNBP2, GIGYF2, GJC1, GLRX, GLRX2, GLS, GLUL, GMFB, GNA13, GNG11, GNL3, GNL3L, GNPNAT1, GOLGA1, GOLGA3, GOLGA4, GOLGA5, GOLGB1, GOLT1B, GON4L, GOSR1, GOSR2, GPATCH11, GPATCH2, GPATCH2L, GPATCH8, GPBP1, GPCPD1, GPN2, GPX2, GRPEL1, GRPEL2, GRWD1, GSPT2, GTF2A2, GTF2B, GTF2F2, GTF2H1, GTF2H3, GTF3C3, GTF3C4, GTPBP10, GTPBP4, GTPBP8, GXYLT1, GZF1, H1-0, H1-2, H2AC6, H2BC11, H3-3B, HAPSTR1, HAUS2, HAUS6, HBS1L, HCCS, HCFC1R1, HCFC2, HDGF, HDIP1, HEATR1, HECTD1, HECTD4, HELZ, HERC1, HERC4, HERPUD1, HES1, HIVEP2, HJURP, HMGA1, HMGB3, HMGCL, HPGD, HRH1, HSF2, HSP90AA1, HSP90AB1, HSP90B1, HSPA13, HSPA14, HSPA1A, HSPA1B, HSPA4, HSPA5, HSPA9, HSPH1, HUWE1, HYCC2, HYOU1, IBTK, ICE1, ICE2, ID1, ID2, IDS, IER2, IER3, IFI16, IFIT5, IFITM2, IFNGR1, IFRD1, IFT57, IGF2BP1, IGFBP4, IGFBP7, IGHMBP2, IKZF5, IL11, IL32, IL6R, IL6ST, INIP, INO80D, INTS12, INTS14, IP6K1, IPMK, IPO7, IPPK, IRAK2, IRGQ, ISG20, ISG20L2, ITCH, ITM2B, ITPRID2, ITPRIPL2, ITSN2, JMJD1C, JMJD6, JPT1, JUN, KANSL1, KAT6A, KAT7, KATNBL1, KBTBD6, KCMF1, KCNJ14, KCTD5, KDM2A, KDM3A, KDM5B, KDM6A, KHNYN, KIAA0753, KIAA1143, KIAA1217, KIAA1586, KIDINS220, KIF1B, KIF21A, KIF5B, KIN, KITLG, KLF10, KLF6, KLHL15, KLHL18, KLHL20, KLHL21, KLHL28, KLHL9, KMT2C, KMT2E, KPNA4, KRABD4, KRT18, KRT19, KRT7, KRT8, KYNU, LACTB2, LAMTOR3, LARP1B, LARP4, LARP4B, LATS1, LATS2, LBH, LCOR, LCORL, LGALS3, LIF, LIFR, LIG4, LINS1, LLPH, LPIN2, LRIF1, LRPPRC, LRRC47, LRRC59, LSG1, LSM14A, LTBR, LTN1, LUC7L, LUZP1, LYAR, LYRM2, LYSMD3, LYST, MAD2L1BP, MAFG, MAFK, MAGT1, MAK16, MANF, MAP1B, MAP1LC3B, MAP2K3, MAP3K13, MAP3K2, MAP4K3, MAP4K5, MAP7, MAP9, MAPK1IP1L, MAPK6, MAPK8, MARCHF7, MARCKS, MARK3, MBD1, MBIP, MBP, MCFD2, MCL1, MCM7, MCPH1, MDM4, MDN1, MECP2, MED1, MED10, MED13, MED6, MED9, MEF2A, MEGF9, METTL16, METTL18, METTL2A, MGA, MGAT2, MGST1, MGST3, MIA3, MIB1, MIEF1, MIER1, MIF, MIGA1, MIMS1, MINDY2, MIOS, MIS12, MITF, MKI67, MKLN1, MMADHC, MNAT1, MOCS3, MORC3, MORF4L2, MOSMO, MOSPD1, MPC1, MPC2, MPHOSPH10, MPHOSPH6, MRFAP1L1, MRPL1, MRPL18, MRPL21, MRPL33, MRPL45, MRPL49, MRPL51, MRPS10, MRPS30, MRPS31, MRPS5, MSANTD4, MT-ATP6, MT-ATP8, MT-CO1, MT-CO2, MT-CO3, MT-ND1, MT-ND4L, MT-ND5, MT2A, MTERF1, MTF1, MTF2, MTFMT, MTHFD2, MTMR9, MTPAP, MTRF1L, MTRR, MTUS1, MXD1, MYCBP2, MYH9, MYNN, MYSM1, N4BP1, N4BP2L2, NAA15, NAA16, NAA25, NAA30, NAA35, NAA50, NABP1, NAT9, NAV2, NAV3, NBPF19, NCBP3, NCK1, NCOA3, NCOA4, NDEL1, NDRG4, NDUFA5, NDUFAF8, NDUFV3, NECAP1, NEDD4, NEDD4L, NEMF, NET1, NEXN, NFE2L2, NFKB1, NFKBIA, NFKBIB, NFKBIZ, NFRKB, NFX1, NFXL1, NGDN, NIFK, NIP7, NIPA2, NIPBL, NKIRAS1, NKIRAS2, NKRF, NKX3-1, NMD3, NME1, NME2, NNMT, NOC3L, NOL10, NOL11, NOL8, NOL9, NOLC1, NOP2, NOP56, NOP58, NR0B1, NR1D2, NR4A1, NRBF2, NSD1, NSD3, NSMCE2, NSRP1, NUCLEOLIN, NUDT21, NUDT4, NUFIP2, NUP153, NUP160, NUP214, NUP58, NUP98, NUPR1, NVL, NXF1, OAZ1, OBI1, ODC1, ODR4, OFD1, OGFRL1, ORMDL1, OSBP, OSBPL2, OSBPL8, OSER1, OSGIN2, OTUD4, OTUD7B, OXSR1, PA2G4, PAFAH1B1, PAIP2, PAK1, PAK1IP1, PALB2, PANK2, PAPOLA, PAPOLG, PARD6B, PARP6, PBK, PCF11, PCID2, PCNA, PCNX2, PDCD10, PDCD11, PDCD5, PDCD7, PDE12, PDE4B, PDHX, PDRG1, PDZK1IP1, PEA15, PEBP1, PEG10, PER2, PERP, PFKP, PFN1, PGAM5, PGBD4, PGGT1B, PGM3, PHACTR4, PHAX, PHC3, PHF20, PHF20L1, PHF21A, PHF5A, PHLDA1, PHRF1, PI4K2A, PIBF1, PIGA, PIK3C2A, PIK3C3, PIKFYVE, PIM3, PINX1, PIP5K1A, PITPNB, PJA2, PKIB, PKN2, PLAU, PLD6, PLEC, PLEKHA1, PLEKHM1, PLIN2, PLK2, PLOD2, PLPP5, PMAIP1, PMEPA1, PMM2, PMP22, PMS1, PNO1, PNPLA8, PNPT1, PNRC1, PNRC2, POLK, POLR1C, POLR1F, POLR2A, POLR2D, POLR3A, POLR3D, POLR3F, POU2F1, PPARG, PPAT, PPFIA1, PPIA, PPID, PPIF, PPIG, PPIL4, PPP1R10, PPP1R12A, PPP1R15A, PPP1R15B, PPP1R2, PPP1R8, PPP1R9A, PPP2R2A, PPP4R2, PPP4R3A, PPTC7, PRDM2, PRDM4, PRELID3B, PRKAA2, PRKAB1, PRKAB2, PRKRIP1, PRMT1, PRPF18, PRPF3, PRPF38A, PRPF39, PRPF4, PRPF40A, PRR14L, PRRC2B, PRRC2C, PSMB3, PSMC4, PSMD11, PSMD12, PTEN, PTGES, PTGS2, PTK2, PTPN11, PTPN14, PTTG1, PUM1, PUM2, PUM3, PURB, PUS3, PYGO1, PYURF, QTRT2, RAB11FIP1, RAB18, RAB21, RAB22A, RAB2A, RAB34, RAB3GAP1, RAB3GAP2, RAB5A, RAB9A, RABEP1, RAD17, RAD18, RAD54L2, RAE1, RAI14, RALA, RALGAPB, RANBP2, RANBP6, RARS1, RASAL2, RASEF, RBAK, RBBP5, RBBP6, RBBP8, RBM10, RBM12, RBM17, RBM18, RBM22, RBM25, RBM26, RBM27, RBM28, RBM33, RBM39, RBM48, RBPJ, RBSN, RC3H1, RC3H2, RCAN1, RCHY1, RCN1, RCOR1, RCOR3, RDX, REL, REV3L, RFC1, RGS2, RGS9, RHOB, RIF1, RIMOC1, RIOK1, RIOK2, RIOK3, RIOX2, RIPK2, RIT1, RLF, RLIG1, RLIM, RMND5A, RMP64, RNASEH1, RND3, RNF10, RNF111, RNF114, RNF138, RNF139, RNF141, RNF168, RNF169, RNF181, RNF19A, RNF216, RNF34, RNF38, RNF4, RNF6, RNF7, RNGTT, RNMT, RNPS1, RO60, ROCK2, RP9, RPAP2, RPF2, RPIA, RPL10, RPL12, RPL13A, RPL17, RPL18A, RPL21, RPL22, RPL22L1, RPL23A, RPL26, RPL29, RPL3, RPL41, RPL6, RPL7L1, RPP14, RPP25L, RPP38, RPS15A, RPS18, RPS25, RPS27, RPS3A, RPS6KB1, RPS6KB2, RPS6KC1, RPS7, RPSA, RRAS2, RRM2, RRN3, RRP12, RRS1, RSF1, RSL1D1, RSL24D1, RSPRY1, RSRC2, RUNDC1, RUNX1, RWDD1, RWDD4, RYBP, S100A10, S100A4, SAA1, SACS, SAFB, SAMD4A, SAMD8, SAP18, SAP30BP, SAR1A, SAR1B, SAV1, SBDS, SBNO1, SCAF11, SCAF4, SCD, SCFD1, SCML2, SDAD1, SDCBP, SDE2, SDHAF1, SDHAF2, SEC16A, SEC23B, SEC23IP, SEC24A, SEC24D, SEC31A, SEC63, SELENOS, SEMA3C, SENP2, SENP5, SENP6, SERP1, SERPINB1, SERPINE1, SERTAD1, SERTAD3, SESN2, SETD2, SETD5, SETX, SF3B3, SF3B6, SFPQ, SFSWAP, SGK1, SGMS1, SH3RF1, SHOC2, SIAH1, SIKE1, SINHCAF, SIRT1, SKIC3, SLAIN2, SLC12A6, SLC25A25, SLC25A32, SLC25A33, SLC25A37, SLC25A38, SLC26A2, SLC30A1, SLC30A5, SLC30A7, SLC35E1, SLC38A1, SLC3A2, SLC41A2, SLC7A5, SLFN5, SLIRP, SLK, SLTM, SLU7, SMAD3, SMAD5, SMC5, SMCHD1, SMCR8, SMG1, SMIM14, SMIM15, SMIM30, SMNDC1, SMOX, SMU1, SMURF1, SMURF2, SNAP29, SNAPC1, SNRPA1, SNRPB, SNRPB2, SNRPD1, SNRPF, SNW1, SNX11, SNX13, SOCS2, SOCS4, SOD2, SON, SOWAHC, SPAG9, SPART, SPATA2, SPCS3, SPEN, SPHK1, SPOP, SPP1, SPRTN, SPTY2D1, SQSTM1, SREK1IP1, SRFBP1, SRGAP1, SRP54, SRP72, SRPK2, SRPRA, SRRM1, SRSF5, SS18L2, SSR3, SSRP1, STAG1, STAM, STAMBP, STARD3NL, STC2, STIP1, STK17A, STK17B, STK35, STK4, STRN3, STX16, STX3, STXBP4, SUCO, SUPT16H, SUPT20H, SUPT6H, SUPV3L1, SURF6, SUZ12, SWAP70, SYF2, SYNRG, TAF11, TAF12, TAF13, TAF1D, TAF2, TAF4B, TAF7, TANC2, TANK, TAOK1, TARS1, TARS3, TASOR2, TASP1, TAX1BP1, TBC1D23, TBK1, TBP, TBPL1, TBX3, TCEAL1, TCF12, TDG, TDP2, TENT5A, TERF2IP, TES, TESC, TET2, TET3, TEX10, TFAM, TGDS, TGFBI, TGM2, TGS1, THAP1, THAP12, THBS1, THG1L, THOC2, THRAP3, THUMPD1, THUMPD2, THUMPD3, TIFA, TIGD2, TIMM10B, TIMM21, TIMM23B, TIMM50, TIMM9, TIPARP, TLE4, TLK1, TLK2, TM2D3, TM4SF20, TMCO1, TMED2, TMED5, TMED9, TMEM132A, TMEM138, TMEM156, TMEM167A, TMEM170A, TMEM181, TMEM183A, TMEM208, TMEM209, TMEM263, TMEM38B, TMEM39A, TMEM70, TMEM87A, TMF1, TMSB4X, TMX2, TNFAIP2, TNFAIP3, TNFRSF10A, TNFRSF10D, TNFRSF12A, TNIP1, TNKS2, TNPO2, TNPO3, TNRC6A, TNRC6B, TNRC6C, TNS4, TOB1, TOB2, TOGARAM1, TOMM20, TOMM70, TOP1, TOP2A, TOPORS, TOR1AIP1, TOR1AIP2, TOX4, TP53BP2, TP53RK, TPD52L1, TPM4, TPP2, TPR, TPX2, TRA2A, TRA2B, TRAM1, TRAP1, TRAPPC6B, TRIB1, TRIM23, TRIM28, TRIM37, TRIM4, TRIM59, TRIML2, TRIO, TRIP11, TRIP12, TRIP4, TRMT10C, TRMT6, TRNT1, TRPM2, TRPM7, TSC1, TSC22D1, TSC22D2, TSLIG2, TSLIG3A, TSPYL1, TSPYL2, TSR1, TTC1, TTC3, TTF1, TTPAL, TUBA1B, TUBA1C, TUBB, TUBB4B, TUBD1, TUFT1, TULP4, TUT1, TUT4, TUT7, TVP23B, TXLNG, TXNL4B, TYMS, TYW1, TYW3, U2SURP, UAP1, UBA6, UBB, UBC, UBE2B, UBE2D3, UBE2E1, UBE2G1, UBE2J2, UBE2N, UBE2V2, UBE2W, UBE3A, UBE4A, UBL3, UBLCP1, UBN1, UBP1, UBR1, UBR2, UBR4, UBR5, UFL1, UFM1, UFSP2, UGCG, UGDH, UPF2, UPF3B, UPP1, UQCC4, UQCC6, USB1, USP10, USP12, USP15, USP16, USP3, USP34, USP36, USP38, USP46, USP47, USP53, USP8, USPL1, UTP11, UTP14A, UTP14C, UTP15, UTP23, UTP6, UVRAG, VAPB, VBP1, VCAN, VCF1, VCPIP1, VCPKMT, VEGFA, VEZT, VHL, VIM, VIRMA, VPS37A, VPS37B, VPS4B, VPS53, VRK2, WAC, WAPL, WASHC4, WASL, WBP11, WDR20, WDR26, WDR3, WDR33, WDR36, WDR43, WDR45B, WDR53, WDR75, WDR89, WEE1, WHAMM, WIPF2, WNT7B, WRN, WSB1, WTAP, WWTR1, XBP1, XIAP, XRN2, XRRA1, YIPF5, YKT6, YME1L1, YOD1, YRDC, YTHDC1, YTHDF2, YTHDF3, YY1, ZBED4, ZBED8L, ZBTB11, ZBTB20, ZBTB21, ZBTB35, ZBTB40, ZBTB43, ZBTB6, ZC3H12A, ZC3H13, ZC3H15, ZC3H7A, ZC3H8, ZCCHC10, ZCCHC7, ZCCHC9, ZEB1, ZEB2, ZFAND2A, ZFP30, ZFR, ZFX, ZFYVE26, ZHX1, ZKSCAN1, ZKSCAN5, ZMYM5, ZMYND11, ZMYND8, ZNF106, ZNF12, ZNF121, ZNF140, ZNF146, ZNF148, ZNF181, ZNF195, ZNF217, ZNF22, ZNF227, ZNF24, ZNF26, ZNF260, ZNF263, ZNF264, ZNF267, ZNF268, ZNF274, ZNF280D, ZNF281, ZNF283, ZNF286A, ZNF292, ZNF3, ZNF317, ZNF331, ZNF35, ZNF350, ZNF383, ZNF432, ZNF451, ZNF461, ZNF462, ZNF473, ZNF502, ZNF518A, ZNF518B, ZNF543, ZNF550, ZNF557, ZNF562, ZNF567, ZNF587, ZNF614, ZNF621, ZNF638, ZNF639, ZNF644, ZNF654, ZNF655, ZNF669, ZNF675, ZNF7, ZNF721, ZNF75A, ZNF770, ZNF776, ZNF778, ZNF791, ZNF800, ZNF84, ZRANB1, ZRANB2, ZSCAN21, ZSWIM6, ZSWIM8, ZUP1, ZZEF1
Column: media-3.csv--Unnamed_0
Caption: pro-inflammatory genes, such as CXCL1, CXCL5, CCL2 and NFKBIA (Fig. 5g, Fig. S11, and **Supplementary File 2**)

Genes (1727): AAK1, AASDHPPT, ABCC2, ABCE1, ABHD13, ABL2, ABLIM1, ABRAXAS2, ACAP2, ACBD3, ACIN1, ACTB, ACTG1, ACTN1, ADAM17, ADIPOR2, ADNP2, ADPRM, AEN, AFF4, AFG3L2, AFTPH, AGGF1, AGO2, AGO3, AGR2, AHCTF1, AHR, AIMP1, AIRIM, AK6, AKAP10, AKAP11, AKAP12, AKAP13, AKAP8L, AKAP9, AKIRIN1, AKR1B1, AKR1B10, AKR1B15, AKR1C1, AKR1C2, AKR1C3, ALDH1A1, ALDH3B1, ALG2, ALG5, ALKBH1, ALS2, AMMECR1, ANKIB1, ANKRD1, ANKRD12, ANKRD17, ANKRD40, ANKRD49, ANP32B, ANXA1, ANXA2, ANXA4, ANXA5, AP1G1, APC, APOOL, APPBP2, APTX, AQR, ARCN1, AREG, ARFGAP2, ARFGAP3, ARFGEF2, ARFIP1, ARHGAP12, ARHGAP21, ARHGAP5, ARID2, ARID4A, ARID4B, ARID5B, ARIH1, ARL13B, ARL14EP, ARL2BP, ARL4A, ARL5B, ARL8B, ARMC1, ARMCX5, ARPC5L, ARRDC3, ARRDC4, ASAH1, ASB7, ASCC3, ASH1L, ASNSD1, ASXL2, ATAD1, ATAD2B, ATF1, ATF2, ATF3, ATF6, ATF7IP, ATG101, ATG12, ATG14, ATG4A, ATG5, ATL2, ATMIN, ATOSA, ATP13A3, ATP2B1, ATP6V1C1, ATP6V1G1, ATR, ATRX, ATXN1L, ATXN7L3B, AVL9, AXL, B3GNT2, B3GNT5, BAAT, BACH1, BAG2, BAG4, BAG5, BASP1, BAZ1A, BAZ1B, BAZ2B, BBX, BCAP29, BCL10, BCLAF1, BDP1, BECN1, BIRC3, BIRC5, BIRC6, BLTP3B, BLZF1, BMAL1, BMAL2, BMP2K, BNIP2, BOD1, BOD1L1, BRAF, BRAP, BRD1, BRD2, BRD4, BRD8, BRF2, BROX, BTAF1, BTBD10, BTBD7, BTF3L4, BTG1, BTG3, C11orf58, C17orf58, C1D, C1GALT1, C1R, C1S, C1orf174, C1orf52, C2orf42, C2orf69, C3, C3orf38, C3orf52, C6orf141, C8orf33, C9orf72, C9orf85, CACUL1, CALU, CAMK2N1, CAMLG, CAMSAP2, CANX, CASP7, CAVIN1, CBL, CBLL1, CCAR1, CCDC112, CCDC117, CCDC137, CCDC174, CCDC186, CCDC25, CCDC43, CCDC47, CCDC50, CCDC59, CCDC66, CCDC82, CCDC93, CCL2, CCN1, CCNH, CCNJ, CCNL1, CCNT1, CCNT2, CCT2, CCT8, CD24, CD81, CDC25B, CDC27, CDC37L1, CDC5L, CDC73, CDK6, CDK7, CDKL5, CDKN2AIP, CDV3, CEBPB, CEBPG, CEBPZ, CELF1, CENPF, CEP164, CEP20, CEP290, CEP295, CEP350, CEP85L, CEP95, CERT1, CFAP20, CFLAR, CGAS, CGRRF1, CHAMP1, CHD1, CHD2, CHD7, CHD8, CHD9, CHFR, CHIC2, CHMP2B, CHMP4C, CHMP5, CHP1, CHRAC1, CHUK, CIAPIN1, CIRBP, CIRSR, CITED2, CKAP2, CKS2, CLDN1, CLDN12, CLDN2, CLINT1, CLIP1, CLK1, CLK4, CLPX, CNEP1R1, CNN3, CNOT4, CNST, CNTN1, COA6, COA7, COG3, COIL, COL4A6, COL7A1, COPS2, COQ10B, COTL1, COX10, COX19, COXFA4L3, CPEB4, CRCP, CREB1, CREB3, CREB3L2, CREBBP, CRELD2, CREM, CRIP1, CRK, CRLS1, CRNKL1, CRY1, CSGALNACT2, CSNK1A1, CSNK1G1, CSNK2A1, CSNK2A3, CSPP1, CSRNP1, CSTF1, CSTF3, CTDSPL2, CTNNAL1, CTR9, CUL1, CWC15, CWC22, CWC25, CXCL1, CXCL2, CXCL3, CXCL5, CXCL8, CYB5A, CYB5B, CYB5R4, CYCS, CYLD, CYSTM1, CYTH1, DBF4, DCAF10, DCAF12, DCAF5, DCBLD2, DCP1A, DCP2, DCTN5, DCUN1D1, DCUN1D3, DDI2, DDIT3, DDX1, DDX10, DDX18, DDX19A, DDX20, DDX21, DDX24, DDX27, DDX3X, DDX3Y, DDX42, DDX46, DDX50, DDX52, DDX55, DDX6, DENND5A, DERL2, DFFA, DGKE, DGUOK, DHX29, DHX33, DHX36, DHX57, DHX8, DHX9, DIABLO, DICER1, DIMT1, DIO2, DIS3, DKC1, DKK1, DMTF1, DMXL1, DNAH14, DNAJA2, DNAJB11, DNAJB9, DNAJC1, DNAJC12, DNAJC2, DNAJC24, DNAJC25, DNAJC27, DNAJC3, DNTTIP2, DOCK10, DORIP1, DPM1, DR1, DRAP1, DSE, DST, DSTYK, DTWD1, DTX2, DUSP1, DUSP10, DUSP11, DUSP12, DUSP16, DYNC1LI2, E2F3, E2F6, EAPP, ECD, EDC3, EDN1, EEA1, EEF1A1, EFHD2, EFL1, EIF1AD, EIF2AK3, EIF2S1, EIF3A, EIF3B, EIF3D, EIF3M, EIF4A2, EIF5, ELF1, ELF2, ELK4, ELL2, ELOA, ELP3, ENAH, ENO3, EPC1, EPG5, EPHB2, EPHX1, EPM2AIP1, ERCC4, ERCC6L2, EREG, ERLEC1, ESCO1, ESF1, ETAA1, ETF1, ETS1, ETS2, ETV3, EVI5, EXOC5, EXOC8, FADS1, FADS2, FAF2, FAHD1, FAM133B, FAM135A, FAM13A, FAM13B, FAM204A, FAM216A, FAM24B, FAM3C, FAM53C, FAN1, FASTKD1, FASTKD5, FBL, FBXL3, FBXO11, FBXO28, FBXO30, FBXO38, FBXO45, FBXW11, FBXW7, FDXR, FEM1A, FEM1B, FEM1C, FER, FERMT2, FGFR1OP2, FGL1, FICD, FIP1L1, FKBP14, FKBP4, FLCN, FLNA, FN1, FNBP4, FNDC3A, FNDC3B, FNIP1, FNIP2, FNTA, FOSL2, FOXJ3, FOXN2, FOXP1, FRMD6, FRS2, FRYL, FSAF1, FUBP3, FUS, FXR2, FXYD2, FYTTD1, G2E3, GABPB1, GADD45A, GALNT7, GAN, GAPVD1, GAS2L3, GATAD2B, GBF1, GCC2, GCFC2, GEM, GFPT1, GGA3, GGNBP2, GIGYF2, GJC1, GLRX, GLRX2, GLS, GLUL, GMFB, GNA13, GNG11, GNL3, GNL3L, GNPNAT1, GOLGA1, GOLGA3, GOLGA4, GOLGA5, GOLGB1, GOLT1B, GON4L, GOSR1, GOSR2, GPATCH11, GPATCH2, GPATCH2L, GPATCH8, GPBP1, GPCPD1, GPN2, GPX2, GRPEL1, GRPEL2, GRWD1, GSPT2, GTF2A2, GTF2B, GTF2F2, GTF2H1, GTF2H3, GTF3C3, GTF3C4, GTPBP10, GTPBP4, GTPBP8, GXYLT1, GZF1, H1-0, H1-2, H2AC6, H2BC11, H3-3B, HAPSTR1, HAUS2, HAUS6, HBS1L, HCCS, HCFC1R1, HCFC2, HDGF, HDIP1, HEATR1, HECTD1, HECTD4, HELZ, HERC1, HERC4, HERPUD1, HES1, HIVEP2, HJURP, HMGA1, HMGB3, HMGCL, HPGD, HRH1, HSF2, HSP90AA1, HSP90AB1, HSP90B1, HSPA13, HSPA14, HSPA1A, HSPA1B, HSPA4, HSPA5, HSPA9, HSPH1, HUWE1, HYCC2, HYOU1, IBTK, ICE1, ICE2, ID1, ID2, IDS, IER2, IER3, IFI16, IFIT5, IFITM2, IFNGR1, IFRD1, IFT57, IGF2BP1, IGFBP4, IGFBP7, IGHMBP2, IKZF5, IL11, IL32, IL6R, IL6ST, INIP, INO80D, INTS12, INTS14, IP6K1, IPMK, IPO7, IPPK, IRAK2, IRGQ, ISG20, ISG20L2, ITCH, ITM2B, ITPRID2, ITPRIPL2, ITSN2, JMJD1C, JMJD6, JPT1, JUN, KANSL1, KAT6A, KAT7, KATNBL1, KBTBD6, KCMF1, KCNJ14, KCTD5, KDM2A, KDM3A, KDM5B, KDM6A, KHNYN, KIAA0753, KIAA1143, KIAA1217, KIAA1586, KIDINS220, KIF1B, KIF21A, KIF5B, KIN, KITLG, KLF10, KLF6, KLHL15, KLHL18, KLHL20, KLHL21, KLHL28, KLHL9, KMT2C, KMT2E, KPNA4, KRABD4, KRT18, KRT19, KRT7, KRT8, KYNU, LACTB2, LAMTOR3, LARP1B, LARP4, LARP4B, LATS1, LATS2, LBH, LCOR, LCORL, LGALS3, LIF, LIFR, LIG4, LINS1, LLPH, LPIN2, LRIF1, LRPPRC, LRRC47, LRRC59, LSG1, LSM14A, LTBR, LTN1, LUC7L, LUZP1, LYAR, LYRM2, LYSMD3, LYST, MAD2L1BP, MAFG, MAFK, MAGT1, MAK16, MANF, MAP1B, MAP1LC3B, MAP2K3, MAP3K13, MAP3K2, MAP4K3, MAP4K5, MAP7, MAP9, MAPK1IP1L, MAPK6, MAPK8, MARCHF7, MARCKS, MARK3, MBD1, MBIP, MBP, MCFD2, MCL1, MCM7, MCPH1, MDM4, MDN1, MECP2, MED1, MED10, MED13, MED6, MED9, MEF2A, MEGF9, METTL16, METTL18, METTL2A, MGA, MGAT2, MGST1, MGST3, MIA3, MIB1, MIEF1, MIER1, MIF, MIGA1, MIMS1, MINDY2, MIOS, MIS12, MITF, MKI67, MKLN1, MMADHC, MNAT1, MOCS3, MORC3, MORF4L2, MOSMO, MOSPD1, MPC1, MPC2, MPHOSPH10, MPHOSPH6, MRFAP1L1, MRPL1, MRPL18, MRPL21, MRPL33, MRPL45, MRPL49, MRPL51, MRPS10, MRPS30, MRPS31, MRPS5, MSANTD4, MT-ATP6, MT-ATP8, MT-CO1, MT-CO2, MT-CO3, MT-ND1, MT-ND4L, MT-ND5, MT2A, MTERF1, MTF1, MTF2, MTFMT, MTHFD2, MTMR9, MTPAP, MTRF1L, MTRR, MTUS1, MXD1, MYCBP2, MYH9, MYNN, MYSM1, N4BP1, N4BP2L2, NAA15, NAA16, NAA25, NAA30, NAA35, NAA50, NABP1, NAT9, NAV2, NAV3, NBPF19, NCBP3, NCK1, NCOA3, NCOA4, NDEL1, NDRG4, NDUFA5, NDUFAF8, NDUFV3, NECAP1, NEDD4, NEDD4L, NEMF, NET1, NEXN, NFE2L2, NFKB1, NFKBIA, NFKBIB, NFKBIZ, NFRKB, NFX1, NFXL1, NGDN, NIFK, NIP7, NIPA2, NIPBL, NKIRAS1, NKIRAS2, NKRF, NKX3-1, NMD3, NME1, NME2, NNMT, NOC3L, NOL10, NOL11, NOL8, NOL9, NOLC1, NOP2, NOP56, NOP58, NR0B1, NR1D2, NR4A1, NRBF2, NSD1, NSD3, NSMCE2, NSRP1, NUCLEOLIN, NUDT21, NUDT4, NUFIP2, NUP153, NUP160, NUP214, NUP58, NUP98, NUPR1, NVL, NXF1, OAZ1, OBI1, ODC1, ODR4, OFD1, OGFRL1, ORMDL1, OSBP, OSBPL2, OSBPL8, OSER1, OSGIN2, OTUD4, OTUD7B, OXSR1, PA2G4, PAFAH1B1, PAIP2, PAK1, PAK1IP1, PALB2, PANK2, PAPOLA, PAPOLG, PARD6B, PARP6, PBK, PCF11, PCID2, PCNA, PCNX2, PDCD10, PDCD11, PDCD5, PDCD7, PDE12, PDE4B, PDHX, PDRG1, PDZK1IP1, PEA15, PEBP1, PEG10, PER2, PERP, PFKP, PFN1, PGAM5, PGBD4, PGGT1B, PGM3, PHACTR4, PHAX, PHC3, PHF20, PHF20L1, PHF21A, PHF5A, PHLDA1, PHRF1, PI4K2A, PIBF1, PIGA, PIK3C2A, PIK3C3, PIKFYVE, PIM3, PINX1, PIP5K1A, PITPNB, PJA2, PKIB, PKN2, PLAU, PLD6, PLEC, PLEKHA1, PLEKHM1, PLIN2, PLK2, PLOD2, PLPP5, PMAIP1, PMEPA1, PMM2, PMP22, PMS1, PNO1, PNPLA8, PNPT1, PNRC1, PNRC2, POLK, POLR1C, POLR1F, POLR2A, POLR2D, POLR3A, POLR3D, POLR3F, POU2F1, PPARG, PPAT, PPFIA1, PPIA, PPID, PPIF, PPIG, PPIL4, PPP1R10, PPP1R12A, PPP1R15A, PPP1R15B, PPP1R2, PPP1R8, PPP1R9A, PPP2R2A, PPP4R2, PPP4R3A, PPTC7, PRDM2, PRDM4, PRELID3B, PRKAA2, PRKAB1, PRKAB2, PRKRIP1, PRMT1, PRPF18, PRPF3, PRPF38A, PRPF39, PRPF4, PRPF40A, PRR14L, PRRC2B, PRRC2C, PSMB3, PSMC4, PSMD11, PSMD12, PTEN, PTGES, PTGS2, PTK2, PTPN11, PTPN14, PTTG1, PUM1, PUM2, PUM3, PURB, PUS3, PYGO1, PYURF, QTRT2, RAB11FIP1, RAB18, RAB21, RAB22A, RAB2A, RAB34, RAB3GAP1, RAB3GAP2, RAB5A, RAB9A, RABEP1, RAD17, RAD18, RAD54L2, RAE1, RAI14, RALA, RALGAPB, RANBP2, RANBP6, RARS1, RASAL2, RASEF, RBAK, RBBP5, RBBP6, RBBP8, RBM10, RBM12, RBM17, RBM18, RBM22, RBM25, RBM26, RBM27, RBM28, RBM33, RBM39, RBM48, RBPJ, RBSN, RC3H1, RC3H2, RCAN1, RCHY1, RCN1, RCOR1, RCOR3, RDX, REL, REV3L, RFC1, RGS2, RGS9, RHOB, RIF1, RIMOC1, RIOK1, RIOK2, RIOK3, RIOX2, RIPK2, RIT1, RLF, RLIG1, RLIM, RMND5A, RMP64, RNASEH1, RND3, RNF10, RNF111, RNF114, RNF138, RNF139, RNF141, RNF168, RNF169, RNF181, RNF19A, RNF216, RNF34, RNF38, RNF4, RNF6, RNF7, RNGTT, RNMT, RNPS1, RO60, ROCK2, RP9, RPAP2, RPF2, RPIA, RPL10, RPL12, RPL13A, RPL17, RPL18A, RPL21, RPL22, RPL22L1, RPL23A, RPL26, RPL29, RPL3, RPL41, RPL6, RPL7L1, RPP14, RPP25L, RPP38, RPS15A, RPS18, RPS25, RPS27, RPS3A, RPS6KB1, RPS6KB2, RPS6KC1, RPS7, RPSA, RRAS2, RRM2, RRN3, RRP12, RRS1, RSF1, RSL1D1, RSL24D1, RSPRY1, RSRC2, RUNDC1, RUNX1, RWDD1, RWDD4, RYBP, S100A10, S100A4, SAA1, SACS, SAFB, SAMD4A, SAMD8, SAP18, SAP30BP, SAR1A, SAR1B, SAV1, SBDS, SBNO1, SCAF11, SCAF4, SCD, SCFD1, SCML2, SDAD1, SDCBP, SDE2, SDHAF1, SDHAF2, SEC16A, SEC23B, SEC23IP, SEC24A, SEC24D, SEC31A, SEC63, SELENOS, SEMA3C, SENP2, SENP5, SENP6, SERP1, SERPINB1, SERPINE1, SERTAD1, SERTAD3, SESN2, SETD2, SETD5, SETX, SF3B3, SF3B6, SFPQ, SFSWAP, SGK1, SGMS1, SH3RF1, SHOC2, SIAH1, SIKE1, SINHCAF, SIRT1, SKIC3, SLAIN2, SLC12A6, SLC25A25, SLC25A32, SLC25A33, SLC25A37, SLC25A38, SLC26A2, SLC30A1, SLC30A5, SLC30A7, SLC35E1, SLC38A1, SLC3A2, SLC41A2, SLC7A5, SLFN5, SLIRP, SLK, SLTM, SLU7, SMAD3, SMAD5, SMC5, SMCHD1, SMCR8, SMG1, SMIM14, SMIM15, SMIM30, SMNDC1, SMOX, SMU1, SMURF1, SMURF2, SNAP29, SNAPC1, SNRPA1, SNRPB, SNRPB2, SNRPD1, SNRPF, SNW1, SNX11, SNX13, SOCS2, SOCS4, SOD2, SON, SOWAHC, SPAG9, SPART, SPATA2, SPCS3, SPEN, SPHK1, SPOP, SPP1, SPRTN, SPTY2D1, SQSTM1, SREK1IP1, SRFBP1, SRGAP1, SRP54, SRP72, SRPK2, SRPRA, SRRM1, SRSF5, SS18L2, SSR3, SSRP1, STAG1, STAM, STAMBP, STARD3NL, STC2, STIP1, STK17A, STK17B, STK35, STK4, STRN3, STX16, STX3, STXBP4, SUCO, SUPT16H, SUPT20H, SUPT6H, SUPV3L1, SURF6, SUZ12, SWAP70, SYF2, SYNRG, TAF11, TAF12, TAF13, TAF1D, TAF2, TAF4B, TAF7, TANC2, TANK, TAOK1, TARS1, TARS3, TASOR2, TASP1, TAX1BP1, TBC1D23, TBK1, TBP, TBPL1, TBX3, TCEAL1, TCF12, TDG, TDP2, TENT5A, TERF2IP, TES, TESC, TET2, TET3, TEX10, TFAM, TGDS, TGFBI, TGM2, TGS1, THAP1, THAP12, THBS1, THG1L, THOC2, THRAP3, THUMPD1, THUMPD2, THUMPD3, TIFA, TIGD2, TIMM10B, TIMM21, TIMM23B, TIMM50, TIMM9, TIPARP, TLE4, TLK1, TLK2, TM2D3, TM4SF20, TMCO1, TMED2, TMED5, TMED9, TMEM132A, TMEM138, TMEM156, TMEM167A, TMEM170A, TMEM181, TMEM183A, TMEM208, TMEM209, TMEM263, TMEM38B, TMEM39A, TMEM70, TMEM87A, TMF1, TMSB4X, TMX2, TNFAIP2, TNFAIP3, TNFRSF10A, TNFRSF10D, TNFRSF12A, TNIP1, TNKS2, TNPO2, TNPO3, TNRC6A, TNRC6B, TNRC6C, TNS4, TOB1, TOB2, TOGARAM1, TOMM20, TOMM70, TOP1, TOP2A, TOPORS, TOR1AIP1, TOR1AIP2, TOX4, TP53BP2, TP53RK, TPD52L1, TPM4, TPP2, TPR, TPX2, TRA2A, TRA2B, TRAM1, TRAP1, TRAPPC6B, TRIB1, TRIM23, TRIM28, TRIM37, TRIM4, TRIM59, TRIML2, TRIO, TRIP11, TRIP12, TRIP4, TRMT10C, TRMT6, TRNT1, TRPM7, TSC1, TSC22D1, TSC22D2, TSLIG2, TSLIG3A, TSPYL1, TSPYL2, TSR1, TTC1, TTC3, TTF1, TTPAL, TUBA1B, TUBA1C, TUBB, TUBB4B, TUBD1, TUFT1, TULP4, TUT1, TUT4, TUT7, TVP23B, TXLNG, TXNL4B, TYMS, TYW1, TYW3, U2SURP, UAP1, UBA6, UBB, UBC, UBE2B, UBE2D3, UBE2E1, UBE2G1, UBE2J2, UBE2N, UBE2V2, UBE2W, UBE3A, UBE4A, UBL3, UBLCP1, UBN1, UBP1, UBR1, UBR2, UBR4, UBR5, UFL1, UFM1, UFSP2, UGCG, UGDH, UPF2, UPF3B, UPP1, UQCC4, UQCC6, USB1, USP10, USP12, USP15, USP16, USP3, USP34, USP36, USP38, USP46, USP47, USP53, USP8, USPL1, UTP11, UTP14A, UTP14C, UTP15, UTP23, UTP6, UVRAG, VAPB, VBP1, VCAN, VCF1, VCPIP1, VCPKMT, VEGFA, VEZT, VHL, VIM, VIRMA, VPS37A, VPS37B, VPS4B, VPS53, VRK2, WAC, WAPL, WASHC4, WASL, WBP11, WDR20, WDR26, WDR3, WDR33, WDR36, WDR43, WDR45B, WDR53, WDR75, WDR89, WEE1, WHAMM, WIPF2, WNT7B, WRN, WSB1, WTAP, WWTR1, XBP1, XIAP, XRN2, XRRA1, YIPF5, YKT6, YME1L1, YOD1, YRDC, YTHDC1, YTHDF2, YTHDF3, YY1, ZBED4, ZBED8L, ZBTB11, ZBTB20, ZBTB21, ZBTB35, ZBTB40, ZBTB43, ZBTB6, ZC3H12A, ZC3H13, ZC3H15, ZC3H7A, ZC3H8, ZCCHC10, ZCCHC7, ZCCHC9, ZEB1, ZEB2, ZFAND2A, ZFP30, ZFR, ZFX, ZFYVE26, ZHX1, ZKSCAN1, ZKSCAN5, ZMYM5, ZMYND11, ZMYND8, ZNF106, ZNF12, ZNF121, ZNF140, ZNF146, ZNF148, ZNF181, ZNF195, ZNF217, ZNF22, ZNF227, ZNF24, ZNF26, ZNF260, ZNF263, ZNF264, ZNF267, ZNF268, ZNF274, ZNF280D, ZNF281, ZNF283, ZNF286A, ZNF292, ZNF3, ZNF317, ZNF331, ZNF35, ZNF350, ZNF383, ZNF432, ZNF451, ZNF461, ZNF462, ZNF473, ZNF502, ZNF518A, ZNF518B, ZNF543, ZNF550, ZNF557, ZNF562, ZNF567, ZNF587, ZNF614, ZNF621, ZNF638, ZNF639, ZNF644, ZNF654, ZNF655, ZNF669, ZNF675, ZNF7, ZNF721, ZNF75A, ZNF770, ZNF776, ZNF778, ZNF791, ZNF800, ZNF84, ZRANB1, ZRANB2, ZSCAN21, ZSWIM6, ZSWIM8, ZUP1, ZZEF1
Column: media-3.csv--gene
Caption: pro-inflammatory genes, such as CXCL1, CXCL5, CCL2 and NFKBIA (Fig. 5g, Fig. S11, and **Supplementary File 2**)

Paper: PMC7523121
